Paper: PMC8437376 (part 10 of 14)
Source: Rummagene, which extracts columns of genes from supplementary tables. Genes are given as human symbols even where the study used another organism, and not in the table's order.

Column: NIHMS1737338-supplement-9.xlsx-P02P03-Ensembl_Gene_ID
Caption: yielding sets of differentially expressed genes (DEGs) and DEIs (STAR Methods; Tables S2 and **S3**)
Genes (1893): RNF145, TRMT112, PIGT, CD38, VAMP4, RASSF2, GSPT2, TMEM123, KPNA1, SCN1B, LOXL2, HPF1, RAB5C, TAFA2, PSMB9, PI15, EPHA2, CALB2, SPTAN1, SURF1, ITSN1, TMEM185B, PDYN, KERA, FZD9, NEFM, C2CD5, TEAD1, TPI1, ESRRG, RFXANK, OPRL1, TGFBR1, IMPDH1, SRSF5, ZFP57, MTSS1, AP3D1, SIX1, IQGAP2, HLA-E, GAMT, CYP27C1, UBQLN4, PCDHGB2, FZD2, G3BP1, TLR3, NREP, VTI1B, PSMB4, RPL35A, RBM12B, TXNL4B, PARK7, BCL3, DNASE2, HLA-DRB1, TFPI, SELENOT, MSN, GRIA2, FARP1, CMTM5, SAMD9L, BHLHE41, CLDN9, ZMYM3, ZNF250, SH3BP2, SIAH2, ZNF706, TEX2, B3GAT3, SKAP2, CHID1, ASNSD1, ARFGEF1, RPL26, NRP1, POMK, SLC25A4, MCL1, PCBP1, TLR7, TMEM156, SNORC, SMARCC1, MED12L, SFSWAP, MSI2, DAAM1, ENO1, RRP8, DHRS3, USP7, SLC29A3, CD9, EFHC2, VAX1, FFAR4, PTGES3, FIBIN, DACT1, KLF5, MAP10, TERF2IP, RPS21, FN3KRP, SLC39A10, SMPDL3B, CELSR1, FAM241A, KIF5B, RADX, SEM1, THBS3, MID1, CRMP1, RPUSD3, LARS1, SLC3A2, GPR108, WRNIP1, KLF9, COQ7, IRS1, SFRP2, DOCK1, ENC1, NTPCR, NXPH3, ATP6AP2, KAT2B, BCORL1, SAP18, PDLIM7, YARS1, GMCL1, HLA-DPB1, TUBA1B, GUK1, GSTO1, HLA-DMA, PRR36, PXDN, SLC25A3, BAAT, VASH1, ACTN1, ZNF655, CAPZB, TMED10, POFUT1, EPB41, URM1, CELF2, KBTBD2, TNPO1, WIPF3, MRPL43, RGS16, DDX5, SEPTIN7, SYT14, RPLP1, LRRN1, HOMER3, RPF1, CELF4, DTX4, MTMR1, BKGD, MED28, NNAT, DUS3L, MTOR, LMO3, MYL6, PPP1R14B, DDX3X, MXD4, NONO, GPX4, CHMP3, CDKN2C, XPO6, STX2, CPNE3, KIAA1755, PIPOX, SCRG1, MAPRE2, SURF4, TMEM167A, GTF2H5, SAV1, MORC2, UST, ABCC9, VDAC1, NDUFB2, RNF227, HEY2, AREL1, NUCB1, ANKS1A, C4orf36, UTY, UTP4, UNC79, C2orf80, RPL19, SEC61A1, ACADSB, LY75, TEPSIN, FGF1, RBFOX2, MIIP, GAREM2, MAP7D1, ARID3B, DLL1, CTSH, NSG1, NR4A2, RGL1, AP1AR, FASTK, USP19, ZCCHC8, PRRG4, CCNB2, RPP14, TP53, PIK3R3, HGFAC, BIN1, CHUK, SPATA6, NBPF1, HNRNPA2B1, UBL4B, ACSL1, CASP2, VEZT, EEPD1, HBP1, HMGA2, NDUFS7, LYPD5, RPS19, NASP, ACAT2, CRYAB, STOML1, TPD52L2, NWD1, MRPL50, POLD4, PCDHGB3, APRT, HTRA1, NOP53, MXD1, FBXO28, COX6A1, FKBP5, ARID1A, HSPA6, NCAN, SMIM17, PRKAR2B, FZD4, LILRB4, CHL1, CD37, SLITRK5, SMC3, PAK4, ARHGEF7, ECSIT, NUDT17, HDAC5, CAMSAP3, SPAG6, ATP5F1B, SYNDIG1L, SLC12A9, ZBTB12, HMGB2, GRIN1, AURKAIP1, NOP56, CSTPP1, KCNS2, P2RY13, IGSF3, BCL9, SIX2, ARMCX3, RPAIN, CIC, ARSD, DCLK2, TRIM44, KRT222, ARL5C, DDX3Y, TP53BP2, ARID3A, VPS35L, DOK5, CH25H, BCL11B, HSBP1L1, MAOA, ZNF660, LACTB, AHRR, ARSI, HSPA1A, AHCYL1, TCP1, OLR1, ADRB1, LIAT1, DTNB, CHRD, MAN2A1, SFXN5, MNS1, BLMH, AKAP19, RNF130, HLA-DPA1, WNT2B, UBXN2A, STON1, RND1, SRSF10, MEOX2, RPL15, TFAP4, FNBP4, DBI, NT5DC2, MOB1B, MMAB, PEX6, PPT1, ZSWIM4, GALNT7, ZNF518B, MED29, SLC1A6, UBB, CES4A, C7, PBK, RPSA, RAP2B, FBXO42, C1QBP, HBA2, NAPA, DENND1A, IFIH1, IFT122, GLS2, RLF, HEBP1, CDK2, TFAP2C, NLGN4Y, TDP2, PARD6G, HK1, ACOX1, TOR1AIP1, RPL36, RPL32, DCC, ISLR, STXBP5L, SLC25A15, MARK4, SNRNP48, TOP1, SCG3, LYN, UPP1, JAKMIP2, DENND6B, FAM229B, PPP1R18, CBLN4, FAT3, IL20RA, TNC, B2M, COL1A2, CLK1, PCDH11Y, WNK1, HAVCR2, KLF13, APEX1, TRMT2A, CAPN1, LEPROT, KANK1, ERAP2, HNRNPM, ARHGAP35, PTPRZ1, CBR3, LRRC43, CLPP, SNU13, APPBP2, ARRDC4, ERO1B, RXRG, HSPD1, MILR1, CDK13, TOMM20, AXIN2, MATCAP2, TRAF7, HGF, EMC1, COX7B, PRSS16, IGF2, TGFBR3, PGD, SDC1, PCSK9, FSIP1, RAP1B, RFX5, SPC25, ERP29, GTF3C3, NEO1, WDR45, CNOT1, NDUFB5, GNPAT, RBFOX1, C3, VASH2, XPO7, SPATC1L, PCDHGA9, NRDC, ROBO2, PRPF38A, ZNF146, RNH1, WIPI2, SLC22A5, PARD3B, FAM20A, GDI2, GNB4, HLF, BCL11A, ASAH1, SSU72, MAMLD1, TRIOBP, ABHD12, EIF3H, RACK1, CHD1, CDC42EP5, APBB1IP, MGRN1, GLIS2, TSPAN18, STAT3, ZNF609, CTSK, TM2D3, BRD3, CMTM6, TMUB1, JPT1, POU2F1, TKTL1, MED13L, TAF3, UBC, ACADS, ZNF326, NPIPA7, JPH1, OTUD4, RYR1, SUMF2, LDLRAD4, TMEM101, TXNL1, SIGLEC8, SH3RF3, COL3A1, KDELR1, LANCL2, EMILIN2, NDST4, SLC2A3, CSNK1A1, PRDX6, NAXD, SERF1B, SYBU, SPEN, SAR1B, C1orf115, NLGN1, GARNL3, SEPTIN4, HNRNPC, FRMD4B, PLPPR5, FKBP3, DSCAML1, EFNB2, DNAJC18, DPP8, PCSK5, IER2, BAZ1B, LDHD, KPNA3, CTPS1, LPCAT1, GPR137, ACOT7, AKR7A2, STC1, ADH1B, RPL13, SRSF6, DEK, COPS8, MEST, PAIP2, ARHGAP29, RAN, NPIPB2, JARID2, TMX2, SLC16A1, SERF1A, PCBP2, UBXN2B, CCT4, GPRC5A, MGAT2, SYNPO, ERBB4, ABI2, A2M, FGD6, ANKRD12, PBX2, IGFBP7, DYNLL1, MDH1, RPL14, SLC22A6, RPL18A, MED23, LSAMP, CDC14B, PDE4DIP, CDO1, CALM2, RPS9, COL21A1, CAPRIN1, CEBPG, OLIG2, IPO13, LDLRAD3, RPS3A, GABPA, XRCC4, CDK6, MAK16, CHMP2B, TTC7B, ALDH1B1, GNAO1, POLR1A, BMP5, RPS4Y1, SLC9B2, PLCD3, BCR, CX3CR1, HLA-DQB1, IQGAP1, TSKU, BNIP3, ODC1, WDR47, KCTD16, KLK6, DNAJC3, EDC3, OGN, RCN2, CD8B, CBY1, FHL1, CSF1R, ZNF695, RO60, MZT1, EMX1, MTA2, TCEAL7, BEST1, SEL1L, VPS4B, SREBF1, SASH3, EBNA1BP2, POLRMT, TSPAN7, KCNQ2, TOP2A, TMEM119, PTPN9, CAPZA2, RPS20, GPR153, ADAM28, BRINP3, CIRBP, HEY1, NUMBL, CADPS, ACTB, TRAF3IP2, GID4, ARIH2, NHSL1, H2AC25, CYB5D2, CNOT12, DHRS9, SUPT6H, PRPH2, GTPBP6, LAPTM5, PARP9, GALNT15, UCK2, PSMG3, COL1A1, TMEM38A, TMEM201, LRRC37A2, PIGO, PSMD14, NEUROD2, CCDC97, PLGRKT, BCL6, RPL6, PSMD6, HSF4, PALLD, TUBG1, ZNF662, CDAN1, CCNG1, ZC3H12A, METRNL, TLE3, HSDL1, MRPL53, SLC16A2, PARD3, KIFC1, SLC25A48, ALDH5A1, MRPL33, RFT1, DEFA1, PLS3, BCL6B, ALDH1A3, FIS1, NUAK2, HIF1A, WWTR1, HLA-DRA, WNT10A, GMEB1, KIAA1217, GTSE1, DHDDS, PODN, CDC34, SULT1E1, SCN2A, LRRC37A3, GLI3, EOMES, PIK3R2, EFNB1, ID2, RPS3, ACTL6A, NOMO3, KLHDC8B, SLC15A2, COMMD2, PHYHIPL, ST14, MRTO4, CAVIN2, KIF1A, WHRN, AMD1, PSMC2, VCAN, MTA3, SAMTOR, RPL27, UBE2R2, CRYL1, EEF1B2, GPR27, EIF1B, ARB2A, PPP1CA, NIPBL, LHX5, ITGB5, NFIB, DBX2, SON, STK25, DDX39A, ZDHHC18, ACBD7, NPIPA8, MXI1, SLC2A10, RBM14, CYBA, PELO, RNGTT, SFRP1, EHHADH, ADGRV1, DDR1, DNAJC8, SRI, PTOV1, PCF11, SKI, NEK3, GINM1, ZNF845, STX12, FANCI, PPFIA2, USP9Y, LRCH3, PSMC3, HAPLN1, MAB21L1, MEAK7, CHST13, HDAC9, SCAPER, FXR1, ERLIN2, NUP50, CLN5, RPL41, TMCO1, RNF5, MAP6, CHST11, NYNRIN, IFI27L1, TET1, HAPSTR1, IPO7, KLHL35, KCNN3, RGL2, ZNF395, PRDX1, SP5, FSTL1, GPR63, ATPSCKMT, TXNDC12, ADAM33, EPHA5, ATP8B2, LRRC61, KLHL18, SLC27A1, NFIL3, BTBD9, FGFR3, RAF1, ATG16L2, S100PBP, STK32A, PELI2, MAX, MAPT, SPOCK2, SPC24, HIPK1, TCEAL4, TRIM9, CYBB, RHOV, CNTLN, MYO1B, MYORG, TAGLN, MTFR1L, GPI, SOX21, EFHD1, PTEN, TEX30, ARHGAP45, UNG, ITGA2, COQ8B, GMPS, REEP6, MSL1, RAD23B, ITGA8, HEATR1, PIGH, TSPAN14, RPL30, MOSPD1, TESPA1, USP11, LGALS3BP, LSS, SPACA6, TMPRSS9, TMIGD3, SLC35A5, RNF19A, ADD1, SLC12A7, RABEP1, UTP18, ATP1B3, WNT1, TRAPPC3, HKDC1, RHOT2, RAB11FIP2, RPL10, JUP, PCDHB6, LSM4, INAFM2, MAP4K1, MZT2A, FOXO1, TMX1, CIZ1, CLSTN2, CPOX, NKX2-2, SLC31A1, MIDEAS, ZBTB5, TBX18, NOTCH2, MARS1, CYP1B1, IFNAR1, ALDH1A2, PFAS, ZFPL1, STAG1, BCL2, PCYT1A, SPINDOC, HSD11B1L, FBXL8, RPS23, UBE2O, ANKRD65, GFPT1, ARHGAP33, TPT1, TMEM216, SEMA5B, PIGK, ITGAV, LPAR5, ZNF26, P2RY1, ECH1, GNPTAB, SF3A1, CHKB, GOLGA8B, ZBTB10, HCLS1, MDC1, TLNRD1, CDH2, SLC1A1, ORC4, LRP10, DOCK8, ETNPPL, PDXDC1, CCDC32, PLXNA2, IGF2BP3, RELL2, CYP2E1, PPP4R1, PSAP, TMEM150C, RFC2, TOMM7, SEC62, CRYBB1, CAMK2G, EGFLAM, MRPS26, ERGIC3, MAML3, FAM162A, RNF168, PPM1G, RFX2, TMED9, ACACB, C6orf62, KCNC4, TAF11, ZNF606, SCP2, FOSL2, DOCK4, FCGR1A, EXTL3, MMD2, CACNA2D1, KDM2A, KLF6, NCAPG, MMP14, COQ6, PRKCA, ACY3, FOXK1, PRC1, LHX9, SP9, GPC4, GARS1, ATP6V0E2, FRMD6, PRKD1, PKM, PHACTR3, KIAA1614, AQP4, RPL21, XRCC5, B4GALNT1, CDK16, RALGAPA2, NCBP2AS2, CCNI2, ARHGEF6, ERN1, ZXDB, DYSF, CRLF1, PTMS, MORF4L1, MLF2, NRCAM, STRC, PEG10, MICALL1, NAAA, SYT12, ZNF791, GTPBP1, TIPE3, ADGRG1, MOCS2, EIF5, MKKS, AQP6, TRIM11, CHDH, ARHGEF4, OAT, GDAP1, FASN, LUC7L3, CDH8, PRMT2, STT3A, MSL2, RPF2, FLYWCH1, RGS6, NEURL3, FRZB, INA, FXYD1, LAMA2, NBDY, GSTO2, SULT1C4, COL6A3, AFMID, NFE2L1, MACF1, SHFL, PEG3, APOLD1, ITPR2, RBIS, MASTL, RAB29, THRAP3, PARP14, RNF14, MCM2, MRPS18C, ZNF704, LONRF1, ADRB2, ING5, SMAD5, CFAP418, PDGFRB, NR4A3, CENPV, MAP4K4, LHFPL3, HSBP1, ZFY, ZNF84, SNTA1, KCNG1, TLK2, CCDC80, CD320, C3AR1, TPGS2, CKAP5, FAM131A, ALDH1L1, HPS4, AGPAT3, GFAP, SATB1, RUVBL2, KMT2A, ABCF1, WWC3, APLP2, FEZ1, ZNF618, TXNDC15, DPF3, NHLH1, CDC50A, HJURP, NOL4L, PPP1R13B, RPS16, TKT, DRAP1, EGLN1, PLTP, NPEPPS, ENTREP3, LMO2, P2RY12, NTM, ITGAM, PCDHB8, CAPG, PSD3, TMSB4Y, MATR3, FAM20C, ATP13A4, TMEM237, DHX34, CXCL12, ACVR2B, LGALS8, B4GALT2, OPCML, PRODH, COMMD6, CRABP2, TMX4, LANCL3, CCR1, TLR6, PRKAR1A, PRMT7, CACNA1H, UACA, HCN1, OS9, XPO1, SUGP2, CDK5R1, HMGCR, EIF4A1, METTL27, SORD, HLA-DMB, ARID3C, IFT38, COPZ1, ARPC5L, FBH1, EBP, NTS, OR2W3, OGT, AFDN, PIRT, PHETA2, GOT2, RPL23, LIN28B, C1QL4, IL7R, TFR2, GRAMD4, GOLIM4, FOXC1, NTHL1, CADM1, SGCD, POU3F3, OMD, ZNF615, SCUBE3, MCM7, DAD1, UBE3B, GPC1, GFPT2, PCBD1, PCDHGA3, SEPTIN2, RAPGEF2, HAPSTR2, AZI2, KIF1B, SGIP1, CDKN1A, SOSTDC1, MARCKSL1, CABIN1, KLHL17, VIM, RBM18, WDR54, BUD23, USP22, HSPA8, LTBP3, ZNF441, TDRD9, CRHBP, RPL31, VARS1, CEP170, LBR, COG4, ZNF529, SEPTIN11, WWC1, DTX3L, FANCG, CCM2, ELP5, ZEB1, DMGDH, RAB30, AQP5, RASA3, EIF4H, HEPN1, S100A1, CUL4B, KIDINS220, FOXK2, ZFYVE16, EXOC2, ZNF780B, CHLSN, KATNBL1, SOX15, DLG1, GLG1, MFGE8, IMP4, MAZ, MYCN, F13A1, DCAF10, AKT2, RPL8, EGFR, TP53I11, ENDOV, SCNN1D, AASDH, TNN, IVNS1ABP, LCOR, NUP43, MRPL10, LRP8, SULT1A3, CRB1, GIPC1, MMAA, PSPN, ANKRD52, GPD1, CFH, ITIH2, FN1, BMP7, CAPN15, DPYSL5, APCDD1, USF2, CYRIB, ANKFY1, JCAD, PARP2, NR0B1, PIK3C2B, CIMIP2C, KLHDC8A, IRF6, NUDT19, NR2E1, HSPA1B, RB1, RHOU, PHKG1, MGLL, SOX18, METTL2B, PIMREG, ADGRB2, POP1, FECH, TMT1A, VSNL1, PICK1, TMX3, FAT4, STAB1, PNP, OLA1, EZH2, SLC18B1, FNBP1L, TPM1, SMOC1, MAST1, GRHPR, PQBP1, CNPY4, IGSF9B, EMID1, FOXD2, LRRC41, SH3BGRL, CNPPD1, KRT8, FARSA, DRAXIN, STMN4, FAM120C, RIPOR3, ABITRAM, ZBED4, ALDH9A1, PSMA4, IRF2BPL, RYBP, ZNF880, ASPN, PYCR1, ACSL3, SHISA4, MAML2, STAC, CXCL1, ADAMTS9, KIF6, HTR2B, CLCN3, STC2, LIMCH1, GPATCH2L, SLC40A1, CCT7, ITGB8, RPGRIP1L, KDM5D, FAM171B, WHR1, PLA2G5, DCN, PCGF5, ALX4, OTX2, EFNA2, CDCA3, UBAC1, PKP4, SMARCA4, CHEK1, SEMA3G, ZBED11, PDPN, CHADL, MDH2, RPS2, SPOP, RASGEF1C, RNF26, AKAP8L, EEF1G, TCF4, SKP1, QSER1, SLC25A6, SLC49A4, RNF212, C3orf70, RAD54L2, DAB2, NR6A1, P2RX2, HNRNPA1, NOL3, FKBP1A, RRM2, HERC4, LPAR4, FHOD3, POFUT2, DNAH9, NEUROD4, CYRIA, UBE2D3, CDC25B, PRTG, RNF8, KCND3, GGPS1, ERVK3-1, U2SURP, SORBS2, BORCS7, NAT9, G6PC3, PRKX, HYI, ZNF33B, NENF, CIMAP3, TMEM86A, LEF1, MYOZ2, L3MBTL3, ARRDC3, MAF1, SLCO2B1, REX1BD, GAD2, TEX29, IER5L, RCAN3, RBM3, PCTP, TMEFF1, KCNK2, KLHL42, CBARP, SH3BP5, NET1, ZRANB1, MAP1S, BIRC5, SLC37A1, CYP2U1, SHQ1, INTS4, SDHB, DUSP22, EZR, PNRC2, AAK1, SLCO1C1, MED22, SELENOW, TWIST1, CPD, HEPACAM, PGGHG, ENTREP1, MAPK14, APH1A, GPC5, CHST7, LUM, SREBF2, GABRA2, BCAS1, IDH2, GABRG1, CERS4, VSTM2A, PAG1, ACTG1, BBOX1, FKBP14, C14orf119, ADISSP, NPAS2, IGFBPL1, PLLP, PDE1A, MATN3, RGR, CLTA, ATF2, CTNNA2, MRPS14, EXOC1, ZNF814, GNAZ, TMED1, FBXO32, PDCD11, FAR2, OMG, PAQR5, RNMT, MEIS3, ABHD5, MNDA, GAS6, PROM1, SLC2A11, CDC6, LSM6, XRCC1, SOAT1, ARFGAP1, CYSTM1, GADD45G, CINP, VDAC2, KDM5B, SIRPB1, APBA2, HCN3, ERICH5, FDFT1, INPP5A, WBP11, SDCBP, SELPLG, SRSF1, PFKFB2, CLCN4, TRPS1, CTSF, MFF, PRDX3, SPTBN2, EVL, ZNF440, BTF3L4, PPP2R2B, LRRC34, OAS1, HCFC1R1, ARMH3, C17orf107, SLC75A1, PIAS4, COL20A1, TMEM200A, PILRB, AGO1, NDUFA3, NTSR2, PTP4A1, INCENP, NEK2, COA5, NKAIN1, CDH9, DPP6, ATP6V1H, DNLZ, CAND2, LAMTOR3, ANKRD29, MSTN, UBE2D4, MFHAS1, AGO4, REEP1, CCT5, ING3, SHISA5, ZNF775, NRG2, SNRNP70, ARNT2, GAL3ST4, TSGA10, FBXW2, FXYD6, SPAG9, POLD2, PRPF39, ATXN7L1, RPL4, LHPP, ST8SIA1, SOCS3, DPYSL3, NUTM2D, KRR1, GJC1, SIRT3, KNSTRN, EBI3, ZNF827, ZHX2, TUBB, GRM2, KIN, CEP112, TBCB, TOM1L2, ARID5B, GTF2H3, CIAO2B, ZNF91, PTPRK, STK24, STRN3, PIK3C2A, SLC25A42, CACNG3, NCALD, ACER3, MTF2, USP30, TMEM130, RBM39, UNC5D, PEBP1, HBG2, GSX1, AZIN1, VAC14, BTBD2, H1-10, MYBL1, ATP6V0E1, ZSWIM6, RAB6A, DBN1, PRCP, IGF2BP1, CASK, PLXNA4, SEMA6C, GET3, TUFM, MRFAP1L1, STRIP2, HOGA1, MPDU1, NOVA1, EEF2, ARHGAP11A, RSPH1, ANKLE2, NKAIN2, PPP2R1A, OR51E1, NEDD9, KCNK12, FAHD1, PPM1L, ZEB2, AKR1B1, HNRNPH1, KANSL1, C6orf89, ALOX5AP, NUDT4, TP53I13, SRRM2, PERP, ADORA2A, HES5, PMP2, SUB1, TMEM98, SQLE, DZIP3, USP46, NPIPB11, SLK, SPECC1, MOXD1, CFAP410, KPNA2, PPP1R15B, PGAM1, PPIB, KCTD10, GNB5, PLPP3, HNRNPU, NHERF2, WARS1, BCL7A, OXLD1, DRAM2, FOXC2, CLDND1, PCOLCE, COL12A1, ARHGAP21, PXN, BNIP2, SLC25A18, USP5, TATDN2, VPS37B, SLC9A9, NEUROG2, PACRG, DMC1, TMEM229A, SCARA5, PWWP2B, XYLT1, SPCS3, A2ML1, ACOT4, NDRG4, CNTFR, SAMD8, FAM135B, HIBCH, DCTN2, SEMA6D, TMPO, ETF1, CSNK1G3, C18orf32, MLC1, SIN3A, CPSF2, IL33, FAT1, QKI, NME7, ZFAND2A, MCM4, ALX3, SSRP1, TCEA2, XRCC6, LEPR, MBTPS2, FSCN1, GANC, PCMT1, HES4, SMO, MSANTD4, HGS, NSMAF, EEF1A1, LRP6, FREM2, POLK, FCGR2A, NADK2, NSMCE3, CLSTN1, ACAA2, MRS2, C16orf89, PEX11A, ALKBH5, CAMSAP1, RTL8B, FMR1, KCTD12, TOB1, OBSCN, GAPDH, ATXN7, CHI3L1, MRPS25, MICA, COX6B1, RPRD2, USP18, RPS14, PEX19, MIGA2, NUP107, TBR1, NRXN3, ZNF652, ORAI2, ZNF83, YY1, SYT11, SHISA9, ZNF185, TLE5, NDUFAF3, DMAC2, EXOC4, RNF20, ZNF579, NXT2, NUB1, RSPO3, MRPL23, GPX3, PRRX1, PDS5A, TUT1, YWHAZ, FAS, ZNF416, KLHL15, GCN1, PBX1, SNX3, DYNC2I1, SYNPO2, SHMT2, TRIM24, EPB41L4A, TBC1D16, MAGEE2, CDS1, DENR, ARL17A, RAMP1, AIF1L, TMEM128, TAGLN3, ADD2, LHX2, ARPC5, PCGF3, SRM, GRM3, ZNF282, IP6K1, FBN2, PEAR1, AMBN, ARHGEF1, GRB10, NAP1L1, AIRIM, PGM2L1, CDC123, RABGAP1L, KIF11, SS18, CCND1, CRYM, ZNF678, EMC10, WDR6, HSF1, CARMIL1, FRMD3, PRELID3B, PCDHGB1, ERCC2, HSD17B4, C20orf96, RPL18, EIF2D, LY6K, LIMS2, ZNF197, TET3, FJX1, COMMD7, CCND2, C1QL2, PCNX1, TENM4, FOXJ1, GSTM1, GPHN, CRLF3, TMEM131, TUBA1C, ATP2B1, TBCD, SND1, FUCA1, MAPK8IP3, STIP1, KLHL29, NUP62, JRK, TSLIG2, SOX12, TIMM44, MPZL2, NSUN7, VXN, MRTFB, RPS11, ATP5MC1, UBALD2, MAD2L1, GPM6B, ZNG1E, SLC6A13, RASL10A, KDM4B, TRAPPC1, COMT, RANGAP1, TBL1XR1, DLX6, PSMF1, ZMPSTE24, CC2D1B, PYROXD2, GPRIN1, ARFGAP2, EIF4G2, RPS6KB2, ACTR6

Column: NIHMS1737338-supplement-9.xlsx-P03P04-Gene_Symbol
Caption: yielding sets of differentially expressed genes (DEGs) and DEIs (STAR Methods; Tables S2 and **S3**)
Genes (1137): ST3GAL2, SLC49A4, PASK, DHX34, IMP4, SMARCD1, PCBP1, RPAIN, SRSF5, AAK1, RFT1, DNAJC8, UBA6, GPC2, RFPL2, ARIH2, URM1, MAP3K2, CDS2, EIF3C, RAB21, HES1, FBL, H4C15, MRTO4, PRMT2, BLVRA, FGD4, AP3B1, HEXIM1, ACADSB, CCDC32, RPF2, CIRBP, TXLNG, IL10RA, USF1, RPRD1A, HBA1, NEUROD2, COL9A2, TUBA1C, ACSL3, U2AF1, NDUFB4, SORD, TRMT9B, TNPO1, ZNF512, ZFP91, ABHD5, HMGA1, CXCL1, EDEM3, RPS23, TYW2, GTPBP1, DOK4, RIOK2, SP5, ATP5F1B, BLTP1, OPCML, SFXN5, EXOSC8, JMJD7, LAMTOR3, SHPK, PTPRZ1, FXYD6, TMEM186, ITGAV, ARL17A, LLPH, VASH2, NFASC, PTGDR2, ZNF718, MTMR1, TRIM68, DOP1B, TOMM7, PUF60, CCDC85C, ASXL3, NCALD, PRKAR1A, CLDND1, GLRX5, UNC119B, MINDY1, BTN3A2, EIF1, ARG2, KRR1, UBE2I, PACSIN3, CTDNEP1, MMAB, ZC2HC1A, MLEC, TLCD3B, PPP1R14B, TUBA1B, PRKX, DNAJC5, DYNLL1, KLHL24, SMN1, GMCL1, PARK7, SURF2, WDFY2, GRM2, ZBTB39, ZNF439, VMA21, RNF14, KIRREL1, EIF2S3B, CHST11, ECH1, USP13, GPATCH2L, EIF4B, ENC1, SEC22C, SMYD4, MSI2, TMEM128, THAP10, WDFY1, CPEB4, ZNF557, MCM7, USP22, RPL15, H4C14, MORC2, MAPK14, CSTF2T, PAGR1, NUMBL, TTLL5, FAM162A, ROBO2, PLXNB2, B3GAT1, TOP2B, SSU72, RPL32, PPA1, PEG10, LRCH3, RPS9, NLGN4Y, ETV5, LYSMD3, PSMA4, PPP1R18, CPD, CHURC1, ATP6V0E1, RPRD2, WIZ, TOX3, HSBP1, ABCA1, NBPF15, NGDN, NACA, RBM8A, FAM13C, PEPD, UBA52, GDI1, INTU, TSPYL2, CCNT2, NFIX, DDOST, IGFBPL1, RFTN2, MORF4L2, CHST8, ATP5PO, KLF6, RPL4, ABHD17A, HSPA14, SOX18, ECHDC3, CHRNA5, AFDN, PTMS, SYT6, KLF7, PCDHGB3, RGL2, NRXN2, TFAP4, FRG1, HSDL1, SPEN, UCK2, GPATCH11, PSME3, LDAF1, GAL3ST2, TWF2, TTC3, H2BC21, NPEPPS, JAG1, KL, THTPA, PCYT1A, NDUFS1, KCNE4, ITPK1, RPL13A, MIB1, RMND5A, BCAR1, TXNDC15, SBF1, AP3S1, MEIS2, AGO1, SERF2, ARID5B, TOMM20, SLIRP, CLDN4, C6orf89, USB1, ADGRB2, NDUFAF3, RPS3, LRRC41, ATP2B1, HNRNPDL, TAOK3, CYSTM1, GALNT13, ARL1, PTP4A2, CTTNBP2NL, MAK16, SLC67A2, TSFM, EEIG2, FBLIM1, SRSF7, RACK1, EEF2, RPL31, PBX1, SELENOW, CKAP5, LNPEP, NAA35, HES5, KANTR, MRPL43, VPS28, RPSA, DERL2, CDON, NIFK, HNRNPA3, RPL36, NDUFA3, RPS6KA2, TBC1D15, YTHDF1, GTF3C6, TMEM9, PTPRU, EEF1B2, RNMT, NSD3, NUCB2, ZFPM2, ASPHD2, NSMCE1, TRMT112, HMGCR, RUNDC3A, SOX5, ZNF704, ATXN1L, PCDHGA3, TANGO6, DPY19L4, DCAF5, SLC25A38, CPLANE2, CARD19, STRN3, TERF2, ZSWIM4, KMT5A, MRPL23, TXNL1, FOXRED1, SEMA6C, ZNF134, HS6ST1, UQCRQ, DESI2, CSNK2A1, LCOR, NAPG, CKMT1A, KHDC1, DUT, PAFAH1B1, HSPB1, SLC35G1, DMTN, TXNL4A, GRIP1, RPL28, RPL23, KCNG1, HSPA1A, LHX9, KNOP1, NTPCR, FHL1, COQ7, PTPRK, GIPC1, MSANTD4, ERVK3-1, GPR137, GSTO2, PCDHGB1, SYS1, PCTP, MGAT3, RPL37A, COX19, AP2M1, NCAM1, HNRNPK, CREBBP, NUDT4, ZNF250, FAM221A, MRPL37, NSMF, MATCAP1, PILRB, BET1L, ATP5F1E, VARS1, DENND11, PPP1R10, WASHC2A, PIGH, CCNI, TAF15, FAM131A, RPS15A, PPP1R12A, MKRN2, SOHLH2, GSTT1, CFAP410, PCDHB8, RPL19, EIF1AY, ZNF835, EMC8, RPLP0, ERV3-1, TMEM198, MEA1, FZD2, TUBB, SNX3, C12orf57, GOLIM4, ZNF83, AURKAIP1, TCTN2, POMP, FEM1B, ZNF14, BPTF, DMRTA2, PPHLN1, FN1, INPP4B, THOC2, ISLR2, METTL27, MRPL39, EAF1, RPL22L1, IGFBP2, HES6, PDPR, CAMKK2, MRAS, TTI1, MRPS21, UBE2G2, RNF7, GOLGA8M, CENPV, FLNC, VAT1, NDUFB2, CDCA3, MARCKSL1, IGF2BP3, HIBCH, GPSM1, RPS27, TASOR2, HAPSTR1, ACAD8, CHID1, EGLN2, GULP1, ZNF77, KNSTRN, CCND2, ERAP2, TMED8, MAP7D1, MCM4, TBC1D20, TMEM151B, EOMES, B4GALT2, BCL7C, SLC25A6, TP53TG3C, DRAXIN, NENF, TOB2, RPS5, DCX, TPT1, EXOSC6, H3-3B, GRIK5, NHERF2, SMAP1, GRHPR, MTFR1L, EMC4, GOSR2, SEZ6, RPL8, EID3, F8A2, MTOR, GPC4, SELENOF, HOOK1, RNF8, ANXA9, SMARCE1, MTF1, RPL18A, KIAA1586, CHN1, FGF1, SF3A1, IP6K1, RFXANK, EPB41L3, ZFP36L1, DNAJC15, PSMG3, MYO18A, DDX21, ALDOA, TDP2, CRLS1, PRDX1, MED28, C22orf39, SRF, SNIP1, C6orf62, ARRDC3, DPYSL5, EXOSC5, FARP1, DPYSL3, NUCLEOLIN, PGAM2, RHBDD2, MYL6B, XRCC4, INCENP, BNIP2, PDE4DIP, VDAC3, P2RY1, CNIH2, VSIG10L, NPC1, BCL11A, XPO1, KLK6, DEK, POLR1A, ABCF1, VPS25, BBS10, KANSL1L, CABLES2, KLHL42, MRPL45, GFPT2, PDCD4, LMNB1, ARPC3, NEURL1B, TPI1, HNRNPL, TRAPPC2L, TDG, NUDT1, ZNF554, MAP4K4, APRT, RASSF2, ACTN1, STK16, SRSF6, RBM3, FAM174C, SND1, KIAA1217, PLD6, LBH, SRSF1, TUBGCP2, SPOCK1, GNAO1, CASP2, TRIOBP, GPX4, PEBP1, PAIP1, PSMB5, SRP14, EEF1G, ARL16, RPS4Y1, H2AZ2, SAMTOR, GMPPB, MRFAP1L1, CCDC174, EEF1A1, C18orf32, TCEAL7, ZNF45, MKKS, PSMC2, CRYBB2, WDR41, MRPL17, DNAJB12, AZIN1, CBS, EBNA1BP2, SLC41A3, PRPH2, RPS3A, RSRC1, PARP2, POGLUT1, TMED4, SIGMAR1, CPNE1, ASB1, CKB, FUS, JUN, CCDC88A, ZNF532, C9orf78, IDH2, PNPLA4, ACAT2, CDK5R1, NAA38, ARGLU1, LDLR, SETD7, PPP4R1, LSS, IFT122, TRIM24, ABHD10, NEU4, TLE5, SNAP91, DCUN1D4, AGAP4, FAM171A2, AARS1, ZBTB2, MOV10L1, NDRG1, SOX2, MTRES1, BLTP2, TCEAL4, NRBF2, RPL14, BRI3, RANBP9, RSL1D1, ZNF84, SUB1, FEZ1, NDUFB11, ANKRD13C, XKR8, TBR1, GRB2, MRPL53, SNRPF, ARPC5L, USP46, NFIB, NPTX1, ABITRAM, HLCS, COL1A2, APLP2, NUP62, FAU, CHCHD10, TMEM130, TMEM98, TMED9, PTPRS, H2AC19, NDUFS7, CNPY4, CHMP3, SYT4, LIMS3, MRS2, TTR, CCNG1, VPS37B, ODC1, PLGRKT, B4GALT5, CRMP1, CTDSP2, RPL17-C18orf32, NSMAF, NUDCD2, FDFT1, COA1, LTV1, PLVAP, CLPX, PSMF1, GIMAP7, FOXJ1, RND3, NTS, SS18, SLC2A11, MCAT, RUSC2, ZC3H8, SLC41A1, ASIC1, TXNL4B, THNSL2, NPIPA8, NFYA, DLG4, RPL41, EMC10, HCFC1R1, SERF1B, CADM1, PDCD5, FBXO21, PPM1L, PPIB, BIRC6, EIF3H, SEPTIN7, VPS37C, TSLIG3A, DCXR, SMIM20, HBG2, CYP20A1, ILF3, IGF2BP1, BKGD, FGFR3, NUCB1, FKTN, RALGDS, SAFB, SSR1, BCLAF1, ZFAND6, TLE3, ZNF775, NME4, ARHGDIA, BCL11B, KIAA0232, TECPR1, KDM5D, CDK17, MYL6, HDAC5, RBFA, FOSB, CAMKV, MPPED2, TP53I11, POLR3GL, RDX, RNF5, ALDH3A2, SREBF1, KIAA1755, GADD45B, CLPP, HIPK1, MDK, TM2D1, COQ4, DNAJB11, RCAN1, PTGES3, KMT2A, RRM2, NMRK1, TAX1BP3, ATXN10, RPS14, DHX38, TBCB, MXI1, PDXDC1, VPS26B, BCAN, UQCR10, NNAT, SPATA22, C1orf122, EFHD1, MAPRE1, DHRS1, NUMA1, TXNIP, LARP4B, JPT1, PSMD13, CACNA1E, RAN, PHETA2, ZNF517, AAMP, BTG2, SHQ1, NAXD, RNF149, EIF2B1, DDX50, ACBD6, TIMM10B, RELN, PABPC1, EIF4G2, SCAMP5, WTAP, MED29, SLC25A42, TPGS2, PYCR1, CNOT12, HRCT1, MTSS1, EVL, SRSF10, ARFGEF1, SIRPB1, FUT4, QKI, TXNDC12, THRA, PRMT1, PTN, MMP17, RBAK, PPP4R3B, ZNF880, OSGEP, ARPC5, TXNRD1, MACF1, RCN2, INO80D, LCMT1, SURF4, IMMT, CDC37L1, B3GAT3, TRPT1, CIPC, ZNF689, DLGAP4, FBXW2, PRRC2B, PRKAG2, NDUFA10, INA, SSBP1, NPIPB11, CSRNP3, ABRACL, UBB, COMMD8, DENND6B, NOMO3, EEF1D, YY1, MOB3A, RPL13, ARL17B, THAP11, EIF3I, HERPUD2, PTPRA, POU3F3, ZXDC, MALSU1, ZKSCAN2, TMEM167A, ZNF513, GRK3, RAMACL, RELA, NREP, CCNJ, RNPS1, RER1, ANAPC11, DDX3Y, ALDH1B1, ATF2, RPS2, CAPRIN1, KIN, CELF1, RNF41, NSF, GDI2, DGCR6, RPL24, EIF4A2, FAM53C, CYB5R4, DCC, VRK1, MACROH2A2, MGRN1, SLC29A3, POMZP3, TPM3, BCL7A, KRI1, MRPL33, DUSP26, KANSL1, MRPS18C, TUBA1A, PPP1R2B, ZNF30, CHLSN, SRSF3, CSNK1G1, POP7, ZFAND3, ANP32B, CENPB, EIF3CL, RAB2B, DZIP3, NUCKS1, ZNF467, CANT1, ADGRB3, PTOV1, VTI1B, PFN2, MRPL40, SLC68A1, SETD2, RANBP2, MCL1, TNRC6A, NT5DC2, SLC25A51, NFIA, SAE1, PRKAR1B, ASPHD1, MAZ, RPL21, HSPH1, ADAMTS5, RPS19BP1, SERF1A, MED20, AKR7A2, TVP23A, PSMB4, ACTB, CYBC1, ATP8B2, ENDOV, PCMT1, PRPF39, LRRC37A2, SFPQ, SIAH1, SKP1, PDZD7, INO80E, HES4, PPIA, FUCA1, NDUFB10, CLK4, ZSWIM6, RAB3D, POFUT1, TNFRSF10D, TMX4, UTP3, ACP2, EI24, COL6A1, PACS1, SIK2, TMBIM4, LRRN1, SGTA, NHLH1, CAMSAP1, NOL4, MRPS14, SIAH2, THEM6, ZNF273, HJURP, REST, SPTAN1, LSM12, TOB1, GGA2, EDN1, NPM1, LRRC14, KCNN3, AHRR, LENG8, APBB1, CCN2, CYB5D2, ARMH4, ACTG1, ADGRG1, SARAF, MED22, POMK, GRIA1, ENO1, DNLZ, EXOC4, PPME1, F8A3, APOLD1, ANKS1B, NHSL1, TTC38, DMAC2, SMARCB1, UBA1, KLHL35, RPS11, CNTLN, VAMP4, COX4I1, MAGED1, MDM4, LRWD1, RALGPS2, CUL7, COPZ1, MAPRE2, GAS7, GOSR1, NME1-NME2, PITRM1, MOB1B, RRP15, ISCA2, RPL30, CDCA7, OLA1, TMEM216, CINP, CCSER2, BOD1L1, HBG1, CLTB, MRPL46, TONSL, CARHSP1, MOCS2, SEPTIN11, SIGIRR, MTMR3, GSTO1, CSNK1A1, LMO3, MAFG, DISP2, RPS6, ARL3, MED4, PAK1IP1, SMIM8, ZNF658, FNBP4, FBXL14, SLC35E2B, CDK16, SMPD2, PLCL1, ZFP36L2, RPL10, NUFIP2, ANKRD28, DIDO1, EIF4A1, ENY2, HMGB1, ARRDC4, UBE2D3, CHCHD1, GAPDH, RPS7, NDRG4, HBZ, RBM38, TSLIG2, RBM6, STT3A, SRRD, MTCH2, STT3B, PEX6, ELMO2, KYAT3, PCGF3, PCBP2, CBX5, CCN1, SLC35D1, RRP7A, ATL2, CRELD2, SEMA6D, DRAM2, MFF, RPS15, FGD6, CAPZA2, GUCY1A1, DBN1, CREB1, ZIC1, ACIN1, RPL18, ATPSCKMT, GABARAP, OAZ2, DCTN2, SOCS3, ARMC7, TFB2M, EXOC2, WBP4, U2AF1L4, VANGL2, FZD4, UTY, VPS4B, USP7, GPD2, SYNJ2BP, SHISA9, ACTN4, USP9Y, COX6B1, HIF1A, SAP18, ERGIC3, PAFAH1B2, PHF6, GPN3, RPL9, SDCCAG8, PPM1E, RAB6A, BTBD1, CABP7, STMN1, COL5A1
